Source: Rummagene, which extracts columns of genes from supplementary tables. Genes are given as human symbols even where the study used another organism, and not in the table's order.

Genes (23): ACACA ACLY CD36 FASN G6PC1 GCK GYS2 LPIN1 NDUFA1 NDUFA13 NDUFA6 NDUFB1 PCK2 PFKL SLC27A1 SLC27A2 SLC27A3 SLC27A4 SLC27A5 SLC2A1 SLC2A2 SLC2A4 SREBF1
Column: metabolites-12-01053.pdf-1-Gene_Name

Paper: PMC9696915
